Paper: PMC6767209
Source: Rummagene, which extracts columns of genes from supplementary tables. Genes are given as human symbols even where the study used another organism, and not in the table's order.

Column: molecules-24-03217.nxml--Genes
Caption: and “neurodegeneration”. In Table 1 are listed the 22 genes related to mitophagy. In **Table 2**  Genes expressed both in hPDLSCs-CTR and hPDLSCs-MOR involved in apoptotic pathwayBCL2L12BAXMCL1CYCSCASP1CASP2CASP4CASP6CASP7CASP8SOD1
Genes (11): CASP7 CASP1 CASP6 CYCS CASP4 BAX MCL1 SOD1 CASP8 BCL2L12 CASP2
